Paper: PMC7691150
Source: Rummagene, which extracts columns of genes from supplementary tables. Genes are given as human symbols even where the study used another organism, and not in the table's order.

Column: main.nxml--Unnamed_0
Caption: model systems, however, generated metal complexes with various sugar fragments, which are listed in **Table 2**  Observed SDP following the method of complexation with FeCl2aC2C3C4C5C6
Genes (5): C3, C2, C5, C4A, C6
